Paper: PMC12720448
Gene lists read by software from the paper's tables and supplementary files (Rummagene). Names were converted to human gene symbols, whatever the organism studied; row order is not kept.

Column: 13040_2025_500_MOESM1_ESM.pdf-2-Gene; 13040_2025_500_MOESM1_ESM.pdf-4-Gene
Genes (10): NRG1, CCNB1, XRCC5, MAPK3, PRDX1, MYC, ERRFI1, PDK1, RICTOR, MTOR

Column: 13040_2025_500_MOESM1_ESM.pdf-3-Gene
Genes (10): ERRFI1, RICTOR, NOTCH1, MAPK3, CCNB1, PDK1, AKT1S1, NRG1, RPS6KA1, PRDX1
